Gene lists read by software from the paper's tables and supplementary files (Rummagene). Names were converted to human gene symbols, whatever the organism studied; row order is not kept.

Genes (5): MMP9, IL33, MMP2, CXCL8, IL6
Column: cancers-13-01560.nxml--Name_of_the_SASP_Component
Caption: of which can promote tumor viability and invasion into any of the three niches (**Table 1**)  Selected SASP components and their potential role in GBM, a residual diseaseFibronectinHyaluronanMMP2MMP9CalciumIL6IL8GlutamateIL33

Paper: PMC8038015
